Paper: PMC12491471
Source: Rummagene, which extracts columns of genes from supplementary tables. Genes are given as human symbols even where the study used another organism, and not in the table's order.

Column: 41598_2025_17448_MOESM2_ESM.pdf-16-SOCS1
Genes (5): IRF4, LIF, TNFRSF10C, THBS1, SELL

Column: 41598_2025_17448_MOESM2_ESM.pdf-16-CREB5
Genes (11): CSF3R, CXCL3, CX3CL1, CXCR1, CXCR2, ICAM1, LILRA5, IL18RAP, CXCL1, IL1RN, CXCL2
